Source: Rummagene, which extracts columns of genes from supplementary tables. Genes are given as human symbols even where the study used another organism, and not in the table's order.

Genes (8): ACSL1, CPT1B, CPT1A, POU5F1, CPT1C, NANOG, SOX2, CPT2
Column: vetsci-11-00397.nxml-Table_1-Gene

Paper: PMC11435492
